Paper: PMC11938775
Source: Rummagene, which extracts columns of genes from supplementary tables. Genes are given as human symbols even where the study used another organism, and not in the table's order.

Column: 12931_2025_3177_MOESM2_ESM.xlsx-blood-gene_name
Genes (6): ADORA3, CLC, SMPD3, PIK3R6, SIGLEC8, IL5RA

Column: 12931_2025_3177_MOESM2_ESM.xlsx-brushing-gene_name
Genes (16): AHCTF1, ALDH16A1, SAA1, NRGN, EIPR1, TOX, GAN, BLM, TMEM178B, ST3GAL5, LOC127814297, KCNA1, ITGB3, NLGN2, SAA2, ZNF671

Column: 12931_2025_3177_MOESM2_ESM.xlsx-biopsies-gene_name
Genes (134): SDHB, ATP6V0C, NBR1, NRBP2, ALYREF, TBCB, ALDH3A1, ZXDC, MRPL19, PSMA6, SLC25A11, HTATIP2, CCT4, RIC8A, UBE2E1, UBQLN2, PNPLA7, SF3B4, SOD1, KPNB1, MRPL24, HSPA4, MRPL12, PSMD11, MRPL9, ADCY6, GHITM, PSMC2, COMT, PPP2R1A, PRH1, GPX2, CSTF2, PILRB, BLVRB, PRPF19, SZRD1, ZNF268, OTULIN, HNRNPUL1, CAPG, CTSB, PGD, RAB37, POLR2E, OAZ1, PSMC3, PGK1, PCBP1, POLM, TAF1, MMP14, ARF5, PPARD, DRAP1, MRPL18, PRDX1, DAZAP2, AKR1C3, PJA1, CCT7, TKT, ACAT2, CLTB, CXCL1, S100A9, CRY2, MRPS22, PKM, SQOR, CREBZF, GPATCH8, TPI1, USP48, HMCES, GPI, RANBP1, SF3B3, MCF2L, TALDO1, NUTF2, RAB7A, SNRPB, XRCC6, PSMD3, PSMC1, PSMB1, G6PD, PGAM1, PSMD4, FTH1, SAE1, HNRNPH2, SAMD9, UBE2M, ALDOA, WARS1, RAP2C, LRRC42, C19orf53, NDUFB8, GET3, SQSTM1, UBE2N, H2AX, MRPS7, RSAD1, PSMA7, PSMB7, CMYA5, PSMB6, CEP63, COPS6, HIRIP3, PCBD1, GPX1, RNASEK, MEA1, YWHAB, TUBA1B, NDUFA13, CLPX, HSP90AB1, IL10RB, PANK3, RBM42, RBM4, AKR1C2, CTSD, GEMIN5, ANXA11, FNBP4, MRPL49, SRXN1

Column: 12931_2025_3177_MOESM3_ESM.xlsx-brushing-gene_name
Genes (19): PARM1, PKIB, RPL39L, HSPB8, IFIT1, ANO1, ITLN1, CEACAM5, HIF3A, SLC13A4, RNF145, SERPINB2, GCNT3, NID2, POSTN, IFI6, LRP2, SCARF2, LRRC37A
